Paper: PMC11591860
Source: Rummagene, which extracts columns of genes from supplementary tables. Genes are given as human symbols even where the study used another organism, and not in the table's order.

Column: biomedicines-12-02494.nxml-Table_7-Degree
Genes (20): SIRT1 FOS KRAS HIF1A SMARCA4 NRAS IGF1 ELAVL1 CDKN1A TP53 CCND1 MAPK8 PIK3CA EGFR RELA RCOR1 IGF1R SMAD2 SP1 ANK2

Column: biomedicines-12-02494.nxml-Table_7-Bottleneck
Genes (20): NRAS RELA SIRT1 SMAD2 ELAVL1 CCND1 EGFR THBS1 PIK3CA RCOR1 GNAS BNIP3L IGF1 SMARCA4 SYT1 TP53 FGF1 ANK2 HIF1A GABARAPL1

Column: biomedicines-12-02494.nxml-Table_7-MCC
Genes (20): TP53 CDKN1A IGF1R HIF1A ELAVL1 SIRT1 MAPK8 GNAS KRAS INSR NRAS PIK3CA EGFR SMARCA4 IGF1 FOS RPS6KB1 BCL2L1 CCND1 RELA

Column: biomedicines-12-02494.nxml-Table_7-Stress
Genes (20): GNAS ARRB1 GABARAPL1 RELA ELAVL1 CCND1 SMAD2 KRAS STX17 SIRT1 EPHA4 EGFR TP53 IGF1 HIF1A PIK3CA IGF1R FGFR1 ANK2 SMARCA4

Column: biomedicines-12-02494.nxml-Table_7-Closeness
Genes (20): NRAS IGF1R GNAS CCND1 SMAD2 SIRT1 SMARCA4 RELA TP53 SP1 BCL2L1 FOS IGF1 MAPK8 ELAVL1 EGFR PIK3CA HIF1A KRAS RPS6KB1

Column: biomedicines-12-02494.nxml-Table_7-EPC
Genes (20): INSR PIK3CA HIF1A SMARCA4 NRAS FOS BCL2L1 RELA TP53 KRAS MAPK8 SMAD2 EGFR IGF1 IGF1R CCND1 SIRT1 ELAVL1 RPS6KB1 SP1

Column: biomedicines-12-02494.nxml-Table_7-MNC
Genes (20): EGFR KRAS CHD4 PIK3CA TP53 SMAD2 SIRT1 SP1 IGF1 HIF1A ELAVL1 RELA FOS CDKN1A RPS6KB1 BCL2L1 NRAS SMARCA4 CCND1 MAPK8

Column: biomedicines-12-02494.nxml-Table_7-Betweenness
Genes (20): SYT1 RELA SMAD2 PIK3CA RCOR1 EGFR SMARCA4 HIF1A TP53 ANK2 GNAS STX17 SIRT1 UBXN7 CCND1 GABARAPL1 IGF1 FGF1 DICER1 ELAVL1

Column: biomedicines-12-02494.nxml-Table_7-Overlap
Genes (10): IGF1 HIF1A EGFR SMARCA4 PIK3CA RELA SIRT1 TP53 CCND1 ELAVL1
